Source: Rummagene, which extracts columns of genes from supplementary tables. Genes are given as human symbols even where the study used another organism, and not in the table's order.

Genes (5): HK2, SLC2A1, LDHA, PKM, PFKFB3
Column: fimmu-15-1522392.nxml-Table_1-Target

Paper: PMC11772265
